Paper: PMC5633026
Source: Rummagene, which extracts columns of genes from supplementary tables. Genes are given as human symbols even where the study used another organism, and not in the table's order.

Column: peerj-05-3891-s009.xlsx-Sheet1-Unnamed_10
Caption: We identified 695 DMGs between TH and CH (**Table S5**)  The list of the 1049 DMRs and related 695 DMGs  Click here for additional data file
Genes (533): GLMN RNGTT CAPRIN1 CPLX1 PATZ1 CD2AP MIGA1 DGCR8 BMP2K DNM3 RNF38 TBCA WRN EPHX1 KIAA1549L GPSM2 KNTC1 MGMT GPHN JAKMIP3 PPM1L PLS1 DENND10 KIF5C PLEKHA7 SPATA18 CHGB CAMK2D PRKN UBA6 FBN3 ECHDC1 JAK2 TOLLIP ANKRD31 RASA2 PLCB1 LRPPRC SUSD4 TTLL7 HPS5 ORC4 ABLIM1 PCNX2 ATOSA FMN1 LAS1L OSBPL5 CMPK2 COL12A1 PTPRF TAPT1 RPS6KA6 NDUFS8 CASP7 TRPM6 AMBRA1 CENPH TRMT10A MRPS18A NRG4 ZBTB5 CLMN PTPRT ROR2 KCNIP4 DENND4C SRBD1 MYO5C PPFIA1 HACE1 GPRIN3 KCNQ1 EREG VPS13C GNA14 ADD1 FGF8 AGFG1 ADGRL3 WDR83OS PPP2R3C MTF2 RC3H2 UROS YIPF5 TPM4 CRCP UNC5C MCTP1 ATG5 PDE3B SIM1 PARVA SEC63 HSPBAP1 THSD4 FAM13B SORCS1 EXT2 MCM3 PCNX1 SAMD5 CHAC2 CCDC60 MGA DENND2B TRIB2 NEXN GALNT9 NLGN1 PDZD2 SLC20A2 ZBTB41 CDKL2 NRXN3 UST PHIP MBD5 CCDC186 PLEKHM3 CDC7 ELMO2 TTC7B TENM1 SCN3A GSS STXBP5 XRCC5 MIPOL1 BMPR1B SPINT1 SECISBP2L NTNG1 NAA35 RCN1 WDR70 LRRC56 NDUFAF2 STK17B FYB1 CREBBP DST FBXL4 BLCAP GNG4 U2SURP ARMH3 KDM4A RGS6 CEP350 GUCY1B1 HHAT SYNE1 SAG NUDT6 TRIM23 PPAT OPN5 ROS1 PPP2R2C CCDC18 RAP1GDS1 UGGT1 ATG2B ALDH7A1 SATB2 EPB42 MUC13 TJP1 DOCK7 TNIP3 SCFD2 ASXL2 RETREG2 KCTD8 EGF DHX35 KLC1 MAST2 TLN2 PKIB ZFYVE27 DENND1B CDC5L CTNNA3 ESRRB CD8A HSPA4L SGK2 MAP3K5 SSBP2 IL7R DPP4 PHACTR3 RALGAPA2 TTLL5 UNC13B SNRPD3 DNAH9 UBE2K MIGA2 ACOX1 POLR1A FNIP2 COLGALT2 PIP5K1B PDE1A GALNT6 ZNF608 GSG1L GCG USP54 LRP5 SPAG16 NCOA3 KIAA0232 CPNE5 OIT3 SHROOM3 SOS1 SPRY1 RICTOR BMPR2 SLC28A3 JPT1 SLC10A7 TMEM181 MERTK BCAS1 RYK TPD52L1 RTCA RGS7 PPP2R2D ELOVL5 SERAC1 SPECC1L VIPAS39 MAST4 STX2 CSMD1 TMEM169 CHRNA3 TCTN2 NRXN1 KIF26A R3HDM1 RPS6KA5 CCDC170 GALNT18 SGCZ SH2D4B ELAVL2 EXOC6 FIG4 RTN1 OLFM3 NELL1 ABCC1 ERCC6 VTI1A LIPC QTGAL CELF4 TOX3 RIN3 CFAP57 COX16 COL4A5 BMF PHAX TTC7A PCMT1 NPAS3 DMXL1 TARBP1 ABCC10 TEC OTOA EXOC6B SETD9 REPS1 EPB41L4A RMDN2 DDHD1 SULT6B1 CIRBP HS2ST1 CC2D1B SYT4 ANO3 AGXT2 PKHD1 RALGPS1 MED15 SMAD3 TECRL HECTD2 KALRN SPATA7 AK4 ATR RO60 SFXN5 HTRA1 GRK5 SLC25A47 CACYBP CNTNAP5 AHCTF1 PROM1 LDLRAD3 ULK2 EDNRA MCF2L2 TTC6 TNNI3K DTWD2 YWHAH AUP1 GRIA2 COG7 NUDT14 CGNL1 SBF2 YPEL1 CLSTN2 ADD3 LY75 ATRNL1 RBM45 DNAI1 GLRX5 RC3H1 DEPDC5 ASB3 LMNB1 SORCS3 CCNT2 LUZP2 OSBPL6 ADAMTS6 TRAP1 BRSK2 ARHGAP15 USP45 RSL1D1 CCDC149 EDIL3 TBC1D32 SUCLG1 GPATCH2 MCC GUCD1 PTPRK CCNH FAF1 AGGF1 CPLANE1 YEATS2 NF1 WDR27 AMMECR1 SNTG2 CTBS POLR1E ZNF385B LRBA GALNTL6 SMPDL3A HEATR5A DNAAF9 PDE6C CEBPZ TSPAN18 CERT1 TREML2 STRADB TCF7L2 RBKS SH3GL3 MYO5A NDST4 GABPB1 SPEF2 EYA2 PPM1K ACSL3 DNER ASAH1 AIF1L MAP3K7 AUH MTHFD1L LAMA5 CEP170B PPARGC1A NEURL1 EIF3A CLASP1 SLC2A12 SLC66A3 HHIP CAPN13 CARS1 CDC42EP3 PDGFC XRCC4 TTC29 IPO7 COL24A1 SEMA6A CDC40 RYR3 MAMDC2 P3H2 FBF1 NAV2 USH1C TECPR2 UTRN IRAG1 TCF12 FBXL17 TMEM161B ANXA10 ADGRF5 ADAM10 CTBP1 CCDC171 C6orf58 ITGA2 FBXO9 ME1 CTR9 PLA2G12A TTC28 SH2D4A TMEM154 VPS8 FANCC HPF1 ZNF839 MLLT1 DPF3 SLC30A5 PRTG ATE1 GTF2H3 PCDH15 FN1 SH3GL2 KCNMA1 SMARCA2 SPPL2B GGA2 TDRD9 PRKCB FAT1 ADGB HIF1A NADK2 WDR43 SYNE2 CCSER1 CASP8AP2 ZCCHC9 TBC1D12 ADAMTSL1 KCNH5 PPM1B ATP6V1C2 GRIN2A CORIN AKT3 CAPZA1 THRA COL4A4 XPO6 KIF24 CNST ACSBG2 TAB2 AKAP6 SLC38A11 ARFIP1 KIFAP3 IMPG1 OLA1 PDE10A ABCA1 CLDN16 DPYD CALCRL SH3YL1 SEMA5B ATG4C HRG TGM6 COL9A3 TRPV3 ARIH1 SHTN1 CDC14A COPS4 BLOC1S6 CLC ADARB1 ARHGAP18 TRUB1 GLO1 UBE2B GABRR2 RECQL4 GBF1 NSA2 ALK GNAS ZNF462 NDST3 TBCD NPR3 ITPKA HMX2 UBAP1 RNLS SYNJ2 SMYD3 THEMIS OPA1 EML4 CLTA

Column: peerj-05-3891-s005.xlsx-Sheet1-Unnamed_1
Caption: China. Five pairs of primers for qRT-PCR were designed using Primer Premier 5.0 software (**Table S1**)  The primers of five DMGs and HPRT as a reference gene for qRT-PCR  Click here for additional data file
Genes (6): BMPR1B ITGA2 HPRT1 TECRL KIF24 PHAX
